Paper: PMC9722909
Source: Rummagene, which extracts columns of genes from supplementary tables. Genes are given as human symbols even where the study used another organism, and not in the table's order.

Column: 41419_2022_5481_MOESM25_ESM.csv--X
Caption: genome-wide transcriptional profile analysis of NCSCs in both groups (GSE190305 for DS1-NCSCs and DS2-NCSCs; GSE132**8**)  Supplementary table 8
Genes (305): PRICKLE4, MCUB, TMEM88, FABP7, IRF2BPL, MAPK10, OTX2, GPR143, SAMHD1, CLDN3, DUSP4, MAP6, ASTN1, FAM114A1, TCN2, TJP3, SOX21, DUSP5, APOC1, CDC42EP3, SEMA5A, PLEKHG1, STK33, EFEMP1, AMIGO2, CTNNBIP1, TIAM1, EPHA2, CA11, PALLD, ADAM19, EPDR1, TAGLN, C12orf75, DNAAF3, KLHDC8A, IGFBP6, CAVIN1, FJX1, POU5F1, NPDC1, HTRA1, EMP1, MAN2A1, SPRY4, FGF8, SEMA5B, LRATD2, NOVA2, ADGRG1, PLTP, ALPL, CAMK1, RHPN1, SPSB2, ABCA1, SP8, GPR176, F11R, IRS4, B3GAT1, HEMK2, PNCK, CYP2S1, USP44, EPPK1, TNNT1, PLEKHB1, SYT11, ITGB5, SPRY2, COL4A1, ABHD8, COL18A1, TMEM178A, CELF5, TUBB2A, TMTC2, RHOD, SMOC1, DIRAS1, PIK3CD, LTBP1, AXL, NRXN2, SALL1, SIX3, GALNT12, PRRT3, STAC, CAV1, MARCHF4, AHNAK, ME3, ETV5, NACC2, MGAT5B, SPINT2, RAB43, CACNG4, CPAMD8, ST6GALNAC5, FGF13, LCTL, CYB5D2, CDH3, SHTN1, CXXC4, CRABP1, SLC29A1, OCIAD2, MAST1, CLDN4, HLCS, GLDC, RTN1, TSPAN33, SH2D5, RSPO1, CACNG7, KIF1A, FAM222A, CDH20, KRT19, DKK3, CNTNAP2, FZD6, IL17RD, AKAP12, SOX2, SERPING1, DIPK1C, COL9A3, HBEGF, TNFRSF12A, IL11, RAB11FIP1, FAM111A, FEZF1, SACK1H, AK4, SERPINE1, COL11A1, NUP210, CBR1, LAMP5, STC1, CRACR2B, PPP3CA, SHB, SEMA6A, NMU, TJP2, GRIK5, LRRN1, INA, TNC, GREM1, DLK1, CREB3L1, PLEKHM3, CLGN, RELL2, PLCH1, PPM1J, ANKRD1, SEL1L3, PODXL, STMN3, VAT1L, ITGA7, CAMSAP3, NOMO3, GALNT16, PDPN, IFFO2, FOSL1, ANTXR2, TM4SF1, C6orf141, FAM241B, FOSL2, SCD5, TFPI2, SACK1G, ITGA6, DDR1, CHRDL1, NRCAM, EHD2, PAPPA, SHANK1, SLAIN1, PRSS23, ENTREP2, KRT8, LHX2, ENO3, DSP, BCAM, MAP2, FBLIM1, VGF, LSR, PRSS8, ETV4, TGFB2, VRTN, SORT1, NFE2L3, SPRY1, S100A16, CTSV, TPM1, PTPN5, OCLN, RAB3B, CA2, SLC2A12, SLC2A3, SCUBE1, LAMA5, CDH11, PRDM16, ID2, EPHA4, PGPEP1, SLC43A2, DUSP6, CSRP2, ZIC5, SYT1, TLE4, SALL2, PAMR1, PCSK5, OPTN, ABCA3, ZIC2, TBC1D9, FZD5, CXADR, ARHGEF19, LAMC1, LIPG, MAMDC2, CGN, MAFB, DOCK3, TUBB4A, KLF7, EDN1, CAPN6, FLNC, LGR4, C2CD2, OLFML2B, PMEL, PTN, NALF2, POFUT2, SELENOP, TEK, FOXG1, NPPB, SLIT2, SPMIP5, NELL2, DMKN, LRP2, P4HTM, TSPAN2, MAF, RTN4RL2, FAM167A, PHLDA2, RGS5, PPM1H, DOP1B, PDE9A, CLDN6, BTBD17, MED12L, ITGA3, KRT18, SHROOM2, IGFBP3, GNG4, TAPBP, CEP170B, TSGA10IP, RCAN1, CDH4, LGALS3BP, EMID1, PLAU, PRICKLE1, FZD8, PNMA2, VSTM2L, RHBDL1, CCNYL1, IGSF1, JPH4, MYC

Column: 41419_2022_5481_MOESM21_ESM.docx-0-Antigen
Caption: Supplementary table 4
Genes (5): CXADR, GAPDH, SUMO3, CDH1, COL18A1

Column: 41419_2022_5481_MOESM24_ESM.csv--X
Caption: genome-wide transcriptional profile analysis of NCSCs in both groups (GSE190305 for DS1-NCSCs and DS2-NCSCs; GSE13285**7**)  Supplementary table 7
Genes (130): RFTN2, IER2, STRA6, PLP1, SPHK1, RASL12, GYPC, SNAI1, COL25A1, DLL3, LRRC17, NR2F1, ST6GAL2, CNTN2, AMOT, CDC42EP5, FAM110A, GFRA1, IGDCC3, ITPRIPL1, SPSB4, LMOD1, GAS7, TGFBI, PLCB4, RHOB, VWCE, LGI4, MPZ, HS3ST3A1, PGM1, TSC22D3, KCNK5, JUN, GPSM3, BMF, PHLDA3, FAM110B, FGFR2, SNAI2, FOS, SOX10, DRD4, WLS, GRK5, AGPAT2, ALDOC, HEY1, KIF21B, NRP2, PCSK9, COL3A1, CYTH3, LDHA, SLC18B1, DNAJC1, OAF, MDGA1, GLT8D2, MMP17, NID2, NQO1, ACSF2, ANXA6, NAPRT, STMN2, ERBB3, PRELP, LRCH1, PTX3, HAS2, EMILIN1, LMO4, DUSP7, SH2D3C, ZEB2, OTX1, ETS1, DACT3, LEF1, PDGFRB, PLS3, PACSIN3, DDR2, ENDOD1, EGR1, NKD1, DLC1, TNS1, HMCN1, PDLIM4, PIK3R1, ALX3, TIMP3, ZCCHC24, DHTKD1, PEG10, NR4A1, CRABP2, PLAGL1, RPS10-NUDT3, CHST2, NR2F2, CORO2A, PEAR1, KLHL15, ZFP36, EPOP, MT1X, TGFBR3, IGF2, ROR1, COL1A2, GNB4, NUAK1, DAAM2, JUNB, NID1, BCHE, LDLRAP1, CLMP, MID1IP1, LDB2, ADGRA2, BGN, PCOLCE, DACT1, DDIT3, CXCR4, NGFR

Column: 41419_2022_5481_MOESM20_ESM.docx-0-Gene
Caption: Supplementary table 3
Genes (13): HOXA1, PAK1, SOX10, GAPDH, SUMO3, COL18A1, CLDN7, LHX5, ETS1, SOX9, DLX5, CXADR, DSCAM
